Source: Rummagene, which extracts columns of genes from supplementary tables. Genes are given as human symbols even where the study used another organism, and not in the table's order.

Genes (22): ANPEP CD14 CD19 CD2 CD22 CD33 CD34 CD38 CD5 CD7 FCER2 FCGR1A FUT4 GYPA ITGA2B ITGB3 KIT MME MPO NCAM1 SDC1 TFRC
Column: 13045_2015_Article_197.nxml--Antigen_CD
Caption: cells exhibit medium-sized spheroidal morphologies and large round nuclei with fine nuclear chromatin (Fig. **1**)  Immunophenotypic characterization of the JIH-5 cells and the primary leukemia cellsAt presentationT/NK cell markersCD2CD3CD5CD7CD56cCD3B cell markersCD10CD19CD20CD22CD23FMC-7cCD79aMyeloid markersCD13CD14CD15CD33CD64MPOProgenitor markersCD34CD38CD117HLA-DRAdhesion markersCD11bErythroid markersCD71GPAMegakaryocytic markersCD41CD61Plasma cell markersCD138

Paper: PMC4546145
